Paper: PMC11321822
Gene lists read by software from the paper's tables and supplementary files (Rummagene). Names were converted to human gene symbols, whatever the organism studied; row order is not kept.

Column: NIHMS2007268-supplement-MMC2.xlsx-Sheet1-Gene_Symbol
Genes (46): HNRNPA2B1, CAT, RBM5, HAX1, SF3B3, PRSS3, CHERP, LMNB1, U2SURP, HSPA8, GAPDH, TADA2B, DDX5, SF3B2, DDX17, AKAP8, RPL13, LYZ, BLMH, UBB, DHX15, PRDX2, SRSF7, HNRNPL, ANXA1, SF3A1, PRDX1, HBA2, GGCT, SRSF3, HBB, NCCRP1, SPATA7, CDSN, CCAR1, PRSS1, HNRNPA3, SF3B1, U2AF2, RBM39, HSPA9, ECM1, U2AF1, HNRNPK, TXN, RPS20
